Paper: PMC10786718
Gene lists read by software from the paper's tables and supplementary files (Rummagene). Names were converted to human gene symbols, whatever the organism studied; row order is not kept.

Column: 41588_2023_1584_MOESM4_ESM.xlsx-Supplementary_Table_2_-_All_Nov-Nearest_Gene_Feature
Caption: In addition to results from previously described European**1**  This file includes all supplementary tables
Genes (8): ADD1, FASN, IRS2, MTF2, MYLK2, PIGL, PPP6R2, SYBU

Column: 41588_2023_1584_MOESM4_ESM.xlsx-Supplementary_Table_2_-_All_Nov-Nearest_Protein_Coding_Gene; 41588_2023_Article_1584.nxml--Nearest_coding_gene
Caption: In addition to results from previously described European**1**  This file includes all supplementary tables
Genes (12): ADD1, EP300, FASN, IRS2, MTF2, MYLK2, PIGL, PIK3CA, PPP6R2, SYBU, USP25, USP8

Column: 41588_2023_1584_MOESM4_ESM.xlsx-Supplementary_Table_3_-_Lead_SN-Nearest_Gene_Feature
Caption: In addition to results from previously described European**1**  This file includes all supplementary tables
Genes (109): ADAM15, ADD1, AREL1, ARHGAP27, ASH1L, ASXL3, BAG3, BIN3, BRIP1, BST1, CAMK2D, CCDC62, CCSER1, CCT3, CLCN3, CNTN1, CTSB, DCST1, DDRGK1, DDX46, DGKQ, DLG2, DYRK1A, ELOVL7, FAM47E, FASN, FBRSL1, FBXL19, FCGR2A, FCGR2B, FGFRL1, FYN, GAK, GBA1, GCH1, GPNMB, HCAR1, HIP1R, IGF2BP3, IGSF9B, INPP5F, IP6K2, IRS2, ITGA2B, ITGA8, ITPKB, KNTC1, KPNA1, KPNA3, KTN1, LAMP3, LCORL, LMNA, LRRK2, MALSU1, MAP3K14, MAP4K4, MAPT, MCCC1, MED12L, MED13, MIPOL1, MLX, MMRN1, MTF2, MUC19, MYLK2, NOD2, NSF, NUCKS1, PARP9, PCGF3, PGS1, PIGL, PIK3CA, PITPNM2, PKP2, PMVK, PPP6R2, RAB29, RILPL2, RIMS1, RIT2, RNF141, RPS12, SCARB2, SETD1A, SH3GL2, SHROOM3, SIPA1L2, SLC18B1, SLC2A13, SLC45A3, SNCA, SPATA19, SPPL2B, STK39, STX1B, SYBU, SYT4, TBC1D5, TMEM163, TMEM175, TOX3, UBAP2, VAMP4, WDHD1, WNT3, ZBED11

Column: 41588_2023_1584_MOESM4_ESM.xlsx-Supplementary_Table_3_-_Lead_SN-Nearest_Protein_Coding_Gene
Caption: In addition to results from previously described European**1**  This file includes all supplementary tables
Genes (132): ACMSD, ADAM15, ADD1, ALG10, AREL1, ARHGAP27, ASH1L, ASXL3, BAG3, BIN3, BRIP1, BST1, CAMK2D, CC2D2A, CCDC62, CCSER1, CCT3, CHD9, CLCN3, CNTN1, CRHR1, CTSB, DCST1, DDRGK1, DDX46, DGKQ, DLG2, DPM3, DYRK1A, ELOVL7, EP300, FAM47E, FASN, FBRSL1, FBXL19, FCGR2A, FCGR2B, FGF20, FGFRL1, FMNL1, FYN, GAK, GBA1, GCH1, GPNMB, GPR65, GPRIN3, H2BC13, HIP1R, IDUA, IGF2BP3, IGSF9B, INPP5F, IP6K2, IRS2, ITGA2B, ITGA8, ITPKB, KNTC1, KPNA1, KPNA3, KTN1, LAMP3, LCORL, LMNA, LRRK2, LSM7, MALSU1, MAP4K4, MAPT, MCCC1, MED12L, MED13, MIPOL1, MLX, MMRN1, MTF2, MUC19, MYLK2, NOD2, NSF, NUCKS1, PARP9, PCGF3, PDLIM2, PGS1, PIGL, PIK3CA, PITPNM2, PKP2, PMVK, POM121L2, PPP6R2, RAB29, RILPL2, RIMS1, RIT2, RNF141, RPS12, SATB1, SCAF11, SCARB2, SEC23IP, SETD1A, SH3GL2, SHROOM3, SIPA1L2, SLC18B1, SLC2A13, SLC45A3, SNCA, SPATA19, SPATA32, STH, STK39, STX1B, SV2C, SYBU, SYT4, TMEM163, TMEM175, TOX3, UBAP2, USP25, USP8, VAMP4, VPS13C, WDHD1, WNT3, ZCWPW2, ZNF184, ZNF391

Column: 41588_2023_1584_MOESM4_ESM.xlsx-Supplementary_Table_4_-_Lead_SN-Nearest_Gene_Feature
Caption: In addition to results from previously described European**1**  This file includes all supplementary tables
Genes (32): ACVR1, BRSK2, CAB39L, CACNA1B, CAMP, CHD8, CRLS1, CYRIB, DSCAM, GBF1, HECW2, HS1BP3, KCNIP3, KCNS3, MBNL2, NCOA7, NFU1, PBRM1, PLEKHA5, RABEP2, RBMS1, RECQL5, REEP2, SCN2A, SLC39A8, SPTSSB, SULF2, SYT17, TPST1, XPO1, ZFYVE16, ZNF589

Column: 41588_2023_1584_MOESM4_ESM.xlsx-Supplementary_Table_4_-_Lead_SN-Nearest_Protein_Coding_Gene
Caption: In addition to results from previously described European**1**  This file includes all supplementary tables
Genes (40): ACVR1, BRSK2, CAB39L, CACNA1B, CAMP, CHD8, CRLS1, CYRIB, DLK1, DSCAM, GBF1, GXYLT1, HECW2, HNF1B, HS1BP3, JAK1, KCNIP3, KCNS3, MBNL2, NCOA7, NFU1, NME6, PAM, PBRM1, PLEKHA5, PTH2R, RABEP2, RBMS1, RECQL5, REEP2, SCN2A, SLC39A8, SPTSSB, SULF2, SYT17, TANK, TPST1, XPO1, ZFYVE16, ZNF608

Column: 41588_2023_1584_MOESM4_ESM.xlsx-Supplementary_Table_6_-_PESCA_r-Nearest_Protein_Coding_Gene
Caption: In addition to results from previously described European**1**  This file includes all supplementary tables
Genes (108): ADAM15, ADD1, AMPD3, ARHGAP27, ASXL3, BAG3, BIN3, BRIP1, BST1, CAMK2D, CC2D2A, CCDC18, CCDC62, CCSER1, CHADL, CLCN3, CNTLN, CRHR1, CTSB, DCAF12, DCUN1D1, DGKQ, DLG2, DR1, DYRK1A, EP300, FAM47E, FBRSL1, FBXL19, FBXL5, FCGR2A, FGF20, FMNL1, FOXA1, FYN, GAK, GALC, GCH1, GPNMB, GPR65, GPRIN3, H2BC13, HIP1R, HSD17B1, IDUA, IGF2BP3, IGSF9B, IP6K2, IRS2, ITGA2B, ITPKB, KANSL1, KCNMB3, KNTC1, KPNA1, L3MBTL2, LAMP3, LCORL, LRRK2, MAPT, MCCC1, MIPOL1, MUC19, NCKIPSD, NOD2, NUCKS1, NUP42, P2RY12, PCGF3, PGS1, POM121L2, PPP6R2, RAB29, RBX1, RILPL2, RIMS1, RIT2, SCAF11, SCARB2, SEC24A, SH3GL2, SHROOM3, SIPA1L2, SLC26A1, SLC2A13, SLC41A1, SLC45A3, SNCA, SPATA19, SPATA32, STH, STK39, STX1B, SV2C, SYT4, TMEM163, TMEM175, TOX3, TTC6, USP8, VAMP4, VPS13C, WDHD1, WNT3, ZCWPW2, ZMAT3, ZNF184, ZNF391

Column: 41588_2023_1584_MOESM4_ESM.xlsx-Supplementary_Table_7_-_Variant-Nearest_Gene_Feature
Caption: In addition to results from previously described European**1**  This file includes all supplementary tables
Genes (20): ADAM15, ASH1L, BST1, CAMK2D, CLCN3, FBRSL1, FCGR2A, HIP1R, IGSF9B, LMNA, MUC8, RIMS1, RIT2, SLC18B1, SLC2A13, SLC45A3, SPPL2B, STK39, TMEM163, TMEM175

Column: 41588_2023_1584_MOESM4_ESM.xlsx-Supplementary_Table_7_-_Variant-Nearest_Protein_Coding_Gene
Caption: In addition to results from previously described European**1**  This file includes all supplementary tables
Genes (25): ADAM15, ASH1L, BST1, CAMK2D, CLCN3, FAM47E, FBRSL1, FCGR2A, HIP1R, IGSF9B, LMNA, LSM7, MUC8, REDIC1, RIMS1, RIT2, RPS12, SLC18B1, SLC45A3, SNCA, STK39, TMEM163, TMEM175, USP25, ZCWPW2

Column: 41588_2023_1584_MOESM4_ESM.xlsx-Supplementary_Table_10_-_Multi--ENSG
Caption: In addition to results from previously described European**1**  This file includes all supplementary tables
Genes (26): ADORA2B, CCDC18, CCDC57, CENPV, COX4I2, CSDC2, DR1, EP300, FOXS1, HM13, KCNMB3, L3MBTL2, MEI1, NCOR1, PIGL, PMM1, POLR3H, PPP6R2, SLC25A17, SYBU, TMED5, TRPV2, TTC19, XPNPEP3, ZC3H7B, ZSWIM7

Column: 41588_2023_1584_MOESM4_ESM.xlsx-Supplementary_Table_10_-_Multi--Gene_Name
Caption: In addition to results from previously described European**1**  This file includes all supplementary tables
Genes (24): ADORA2B, CCDC18, CENPV, COX4I2, CSDC2, DR1, EP300, FOXS1, HM13, KCNMB3, L3MBTL2, MEI1, PIGL, PMM1, POLR3H, PPP6R2, SLC25A17, SYBU, TMED5, TRPV2, TTC19, XPNPEP3, ZC3H7B, ZSWIM7

Column: 41588_2023_1584_MOESM4_ESM.xlsx-Supplementary_Table_11_-_GTEx_v-ENSG; 41588_2023_1584_MOESM4_ESM.xlsx-Supplementary_Table_11_-_GTEx_v-Gene_Name
Caption: In addition to results from previously described European**1**  This file includes all supplementary tables
Genes (27): ACO2, ADORA2B, BCL2L1, CCDC18, CCDC57, CENPV, COX4I2, CSDC2, DENND6B, DR1, KCNMB3, L3MBTL2, MEI1, MYLK2, NCOR1, PIGL, POLR3H, PPP6R2, RANGAP1, SLC25A17, SYBU, TMED5, TRPM7, TRPV2, TTC19, ZC3H7B, ZSWIM7

Column: 41588_2023_1584_MOESM4_ESM.xlsx-Supplementary_Table_12_-_SMR_re-ENSG
Caption: In addition to results from previously described European**1**  This file includes all supplementary tables
Genes (21): ADD1, ADORA2B, CCDC18, CENPV, CSDC2, KCNMB3, L3MBTL2, MEI1, NCOR1, PIGL, PMM1, POLR3H, PPP6R2, RANGAP1, SLC25A17, SYBU, TRPM7, TRPV2, TTC19, ZC3H7B, ZSWIM7

Column: 41588_2023_1584_MOESM4_ESM.xlsx-Supplementary_Table_12_-_SMR_re-Gene_Name
Caption: In addition to results from previously described European**1**  This file includes all supplementary tables
Genes (23): ADD1, ADORA2B, CCDC134, CCDC18, CENPV, CSDC2, KCNMB3, L3MBTL2, MEI1, NCOR1, NOP14, PIGL, PMM1, POLR3H, PPP6R2, RANGAP1, SLC25A17, SYBU, TRPM7, TRPV2, TTC19, ZC3H7B, ZSWIM7

Column: 41588_2023_1584_MOESM4_ESM.xlsx-Supplementary_Table_13_-_Known-Unnamed_5
Caption: In addition to results from previously described European**1**  This file includes all supplementary tables
Genes (17): C5orf24, CAB39L, CD19, CHRNB1, CRLS1, CYRIB, DNAH17, GALNT17, GBF1, KCNIP3, KCNS3, MBNL2, MEX3C, PAM, SPTSSB, TRIM40, WNT3

Column: 41588_2023_1584_MOESM4_ESM.xlsx-Supplementary_Table_14_-_GWAS_C-ReportedGene
Caption: In addition to results from previously described European**1**  This file includes all supplementary tables
Genes (24): ADAMTS3, BCL2L1, CCDC18, CENPV, CHADL, COX4I2, CPED1, DR1, FOXS1, HM13, IRS2, MCHR1, MYLK2, NCOR1, PIGL, RANGAP1, RBX1, ROBO2, SLC25A17, SPPL2A, USP50, WBP2NL, XPNPEP3, ZC3H7B

Column: 41588_2023_1584_MOESM4_ESM.xlsx-Supplementary_Table_14_-_GWAS_C-UpGene
Caption: In addition to results from previously described European**1**  This file includes all supplementary tables
Genes (8): BCL2L1, CHADL, COX4I2, DR1, IRS2, MYLK2, RBX1, TPX2

Column: 41588_2023_1584_MOESM4_ESM.xlsx-Supplementary_Table_14_-_GWAS_C-DownGene
Caption: In addition to results from previously described European**1**  This file includes all supplementary tables
Genes (11): BCL2L1, COX4I2, FNBP1L, FOXS1, ID1, IRS2, MTF2, MYLK2, RANGAP1, SPPL2A, TPX2

Column: 41588_2023_1584_MOESM4_ESM.xlsx-Supplementary_Table_14_-_GWAS_C-SNP_Gene_ID
Caption: In addition to results from previously described European**1**  This file includes all supplementary tables
Genes (18): BCL2L1, CCDC18, CHADL, COX4I2, DR1, DUSP15, EP300, FOXS1, HM13, IRS2, MYLK2, NCOR1, PIGL, SPPL2A, TRPM7, USP50, USP8, ZC3H7B

Column: 41588_2023_Article_1584.nxml--SMR_nominated_putative_genes
Caption: also performed using MR-MEGA, which uses ancestry heterogeneity to increase fine-mapping resolution. We identified 2**3**  MR-MEGA fine-mapping results for loci with a single SNP within the 95% credible setTMEM163TMEM175SNCACAMK2DHIP1RLSM7
Genes (5): CCDC18, KCNMB3, PPP6R2, SYBU, TRPM7

Column: 41588_2023_Article_1584.nxml--Nearest_gene
Genes (6): CAMK2D, HIP1R, SNCA, SPPL2B, TMEM163, TMEM175

Column: 41588_2023_Article_1584.nxml--Known_PD_gene_1_MB
Genes (6): CAMK2D, HIP1R, LSM7, SNCA, TMEM163, TMEM175
